Source: Rummagene, which extracts columns of genes from supplementary tables. Genes are given as human symbols even where the study used another organism, and not in the table's order.

Genes (5): BGLAP, BMP2, IL6, RUNX2, SPP1
Column: jcvp-79-e103.nxml--Gene
Caption: Relative gene expression was determined using the δδCt method and RPL**1**  Primer Sequences for Quantitative RT-PCRBMP2IL-1βIL-6OPNOCNRAGERUNX2TNF-α

Paper: PMC8728763
